Paper: PMC12005104
Source: Rummagene, which extracts columns of genes from supplementary tables. Genes are given as human symbols even where the study used another organism, and not in the table's order.

Column: mbc-36-br14-s002.xlsx-map_info-well
Genes (25): CD80, C6, NDUFA2, C3, C6orf47, ACKR2, F7, DIO2, C7, C12orf57, BAG6, F10, F2, C4A, ATP5PF, CENPX, MAB21L3, F5, ENPP3, C9, F11, GPANK1, F9, CLIC1, C5
